Source: Rummagene, which extracts columns of genes from supplementary tables. Genes are given as human symbols even where the study used another organism, and not in the table's order.

Genes (18): ASXL1 CBL CEBPA DNMT3A ETV6 EZH2 IDH1 IDH2 KRAS NF1 NRAS RUNX1 SF3B1 SRSF2 STAG2 TET2 TP53 U2AF1
Column: CTS-14-1069-s001.docx-1-Mutation_frequency_in_major_mutated_genes_in_de_novo_AML
Caption: myelodysplastic syndrome (higher‐risk MDS), higher‐risk chronic myelomonocytic leukemia (higher‐risk CMML), or low‐blast AML (Figure **S1**)  Supplementary Material  Click here for additional data file

Paper: PMC8212745
